Gene lists read by software from the paper's tables and supplementary files (Rummagene). Names were converted to human gene symbols, whatever the organism studied; row order is not kept.

Genes (14): MYBPC3, SLC2A1, TBP, ACAA1, ATP2A2, MAP4K4, HIF1A, TNNT2, GAPDH, RYR2, ACADM, CASP3, SLC8A1, PFKM
Column: 41598_2021_Article_83740.nxml--Gene
Caption: Mix (Applied Biosystems) following manufacturer’s instructions. TaqMan 20 × Assays for TNNT2, MYBPC3, ACADM, ACAA**1**  TaqMan 20 × Assays used in qPCRACADMACAA1PFKMSLC2A1TNNT2MYBPC3RYR2ATP2A2SLC8A1HIF1AMAP4K4CASP3GAPDHTBPEEF1A1; EE +

Paper: PMC7893031
